Paper: PMC9479435
Gene lists read by software from the paper's tables and supplementary files (Rummagene). Names were converted to human gene symbols, whatever the organism studied; row order is not kept.

Column: 41065_2022_248_MOESM1_ESM.xlsx-Sheet1-List_of_autophagy-related_genes
Caption: The relevant datasets were obtained and retained for those that met the following criteria: **1**  Additional file 1: Supplemental table 1. 232 autophagy related genes
Genes (221): AMBRA1 APOL1 ARNT ARSA ARSB ATF4 ATF6 ATG10 ATG101 ATG12 ATG13 ATG14 ATG16L1 ATG16L2 ATG2A ATG2B ATG3 ATG4A ATG4B ATG4C ATG4D ATG5 ATG7 ATG9A ATG9B ATIC BAG1 BAG3 BAK1 BAX BCL2 BCL2L1 BECN1 BID BIRC5 BIRC6 BNIP1 BNIP3 BNIP3L CALCOCO2 CAMKK2 CANX CAPN1 CAPN10 CAPN2 CAPNS1 CASP1 CASP3 CASP4 CASP8 CCL2 CCR2 CD46 CDKN1A CDKN1B CDKN2A CFLAR CHMP2B CHMP4B CLN3 CTSB CTSD CTSL CX3CL1 CXCR4 DAPK1 DAPK2 DDIT3 DIRAS3 DLC1 DNAJB1 DNAJB9 DRAM1 EDEM1 EEF2 EEF2K EGFR EIF2AK2 EIF2AK3 EIF2S1 EIF4EBP1 EIF4G1 ERBB2 ERN1 ERO1A FADD FAS FKBP1A FKBP1B FOS FOXO1 FOXO3 GAA GABARAP GABARAPL1 GABARAPL2 GAPDH GNAI3 GOPC GRID1 GRID2 HDAC1 HDAC6 HGS HIF1A HSP90AB1 HSPA5 HSPA8 HSPB8 IFNG IKBKB IKBKE IL24 IRGM ITGA3 ITGA6 ITGB1 ITGB4 ITPR1 KIF5B KLHL24 LAMP1 LAMP2 MAP1LC3A MAP1LC3B MAP1LC3C MAP2K7 MAPK1 MAPK3 MAPK8 MAPK8IP1 MAPK9 MBTPS2 MLST8 MTMR14 MTOR MYC NAF1 NAMPT NBR1 NCKAP1 NFE2L2 NFKB1 NKX2-3 NLRC4 NPC1 NRG1 NRG2 NRG3 P4HB PARP1 PEA15 PELP1 PEX14 PEX3 PIK3C3 PIK3R4 PINK1 PPP1R15A PRKAB1 PRKAR1A PRKCD PRKCQ PRKN PTEN PTK6 RAB11A RAB1A RAB24 RAB33B RAB5A RAB7A RAC1 RACK1 RAF1 RB1 RB1CC1 RELA RGS19 RHEB RPS6KB1 RPTOR RUBCN SAR1A SERPINA1 SESN2 SH3GLB1 SIRT1 SIRT2 SPHK1 SPNS1 SQSTM1 ST13 STK11 SUPT20H TBK1 TM9SF1 TMEM74 TNFSF10 TP53 TP53INP2 TP63 TP73 TSC1 TSC2 TUSC1 ULK1 ULK2 ULK3 USP10 UVRAG VAMP3 VAMP7 VEGFA VMP1 WDFY3 WDR45 WDR45B WIPI1 WIPI2 ZFYVE1

Column: 41065_2022_248_MOESM2_ESM.xlsx-Sheet1-LASSO_and_PPI_screening_for_signature_genes
Caption: the disease, we performed Lasso regression on 37 differential genes for feature screening (Fig. **2**)  Additional file 2: Supplemental table 2. LASSO and PPI acquisition of disease important genes
Genes (13): APOL1 BAK1 BIRC5 CANX CTSD DDIT3 DNAJB1 EIF2AK2 FKBP1A HSPA8 PRKAR1A RACK1 ULK1

Column: 41065_2022_248_MOESM2_ESM.xlsx-Sheet1-Unnamed_1
Caption: the disease, we performed Lasso regression on 37 differential genes for feature screening (Fig. **2**)  Additional file 2: Supplemental table 2. LASSO and PPI acquisition of disease important genes
Genes (22): ATG10 ATG12 ATG16L2 ATG4C ATG5 ATG7 BNIP3 CANX CASP1 CDKN1B CTSD DDIT3 DNAJB1 EEF2 HSPA8 MYC RAB24 RACK1 SIRT1 TBK1 TP53 ULK1
